Paper: PMC4817510
Gene lists read by software from the paper's tables and supplementary files (Rummagene). Names were converted to human gene symbols, whatever the organism studied; row order is not kept.

Column: srep24016.nxml--Gene_symbol
Caption: between the two genotype groups of rs2057178 by moderate t test after multiple comparison (**Table 3**)  The genotypes of rs2057178 in association with specific gene expressionsPOLR2MCD300ASCTHERC5TUSC5VAMP7FAM19A5PIGPLPCAT3WISP2GNG5TDRD7LPXNMAFBRFXANKDTWD2SOCS2MRGBPCOMMD3RHOHFEZ2NFX1CNDP2GPHNIRF5JOSD1PAK1PIGT
Genes (28): SCT, CCN5, TDRD7, SOCS2, DTWD2, IRF5, JOSD1, PIGP, GNG5, FEZ2, CD300A, VAMP7, RHOH, TRARG1, CNDP2, PAK1, LPCAT3, PIGT, GPHN, MAFB, MRGBP, HERC5, COMMD3, LPXN, TAFA5, NFX1, RFXANK, POLR2M
